Paper: PMC6317219
Gene lists read by software from the paper's tables and supplementary files (Rummagene). Names were converted to human gene symbols, whatever the organism studied; row order is not kept.

Column: 12967_2018_Article_1761.nxml--Upregulated_DE-miRNAs
Caption: Next, PPI networks of predicted target genes of five upregulated DE-miRNAs (Fig. **3**)  Hub genes identified in the PPI networksGene symbolTP53UBA52MYCAKT1UBBEGFRJUNHSP90AA1PIK3CAACLY
Genes (10): TP53, UBC, GAPDH, TOP2A, HSP90AA1, RPS27A, PHLPP2, MAPK1, MYC, JUN

Column: 12967_2018_Article_1761.nxml--Unnamed_2
Caption: Next, PPI networks of predicted target genes of five upregulated DE-miRNAs (Fig. **3**)  Hub genes identified in the PPI networksGene symbolTP53UBA52MYCAKT1UBBEGFRJUNHSP90AA1PIK3CAACLY
Genes (10): TP53, MYC, UBB, EGFR, UBA52, ACLY, JUN, HSP90AA1, PIK3CA, AKT1
